Gene lists read by software from the paper's tables and supplementary files (Rummagene). Names were converted to human gene symbols, whatever the organism studied; row order is not kept.

Genes (40): APP, ARRB1, ATF2, CBL, CREBBP, CSNK2A1, CTNNB1, CUL3, EEF1A1, EGFR, ESR1, FBXO6, FLNA, HDAC1, HDAC5, KDM1A, MAPK1, MDM2, MYC, NEDD8, NOTCH1, OBSL1, PPP2CA, PPP2R1A, PRKDC, PRKN, RELA, SOX2, SP1, SUMO1, SUMO3, TARDBP, TGFBR1, TP53, TRAF2, TRIM27, UBC, UBXN7, VHL, YWHAZ
Column: fcimb-09-00168.nxml--Gene_symbol
Caption: regulation according to BioCarta database (Nishimura, 2001) were identified as routers or target genes (**Table 1**)  Top 40 high impact genes in DCs identified by network analysisUBCEGFRESR1YWHAZTP53CSNK2A1CUL3EEF1A1PRKDCNEDD8OBSL1SOX2PARK2RELAMAPK1FBXO6SP1SUMO3UBXN7PPP2CANOTCH1CREBBPARRB1MDM2TRIM27TARDBPFLNAHDAC5PPP2R1ACTNNB1KDM1AHDAC1TGFBR1CBLTRAF2VHLATF2MYCAPPSUMO1

Genes (1464): AASDH, ABAT, ABCA7, ABCB1, ABCB4, ABCC4, ABCC5, ABCE1, ABCG1, ABHD15, ABHD17C, ABHD2, ABLIM1, ABTB2, ACAD8, ACADSB, ACOX3, ACP6, ACSL1, ACSL4, ACSL5, ACSM5, ACSS1, ACTMAP, ACVR1, ACVR2A, ADAM19, ADAM8, ADCK1, ADD3, ADGRE2, ADM, ADORA3, AFF4, AGGF1, AGO2, AGPAT5, AHCYL2, AKAP1, AKAP11, AKAP12, AKAP9, AKIP1, AKT1S1, ALAD, ALCAM, ALDH1A2, ALDH3A2, ALDH3B1, ALDH9A1, ALMS1, AMPD3, AMT, ANKH, ANKHD1, ANKLE2, ANKRD13C, ANKRD28, ANKRD44, ANKS1A, ANKZF1, ANTXR2, AOPEP, AP2A2, AP3S2, APBA1, APBB1IP, APEX1, APOL1, APOL4, APPL2, AQP1, AREG, ARFGAP3, ARHGAP17, ARHGAP18, ARHGAP19, ARHGAP23, ARHGAP31, ARHGEF3, ARHGEF6, ARHGEF9, ARID1B, ARID5A, ARID5B, ARL3, ARL5B, ARL8B, ARV1, ASB13, ASCL2, ASGR1, ASNS, ASRGL1, ASXL1, ATF3, ATF5, ATG16L2, ATG2A, ATG4C, ATM, ATOSA, ATP10A, ATP10D, ATP11B, ATP13A3, ATP1A1, ATP1B1, ATP23, AUH, B4GALT1, B4GALT5, BAALC, BACE1, BAG4, BANP, BARD1, BBS12, BBS2, BBX, BCAS3, BCAT1, BCKDHB, BCL2, BCL2A1, BCL3, BDH2, BHLHE40, BID, BIRC3, BIVM, BLM, BLTP2, BMAL2, BMP6, BNIP3, BOLA1, BORCS6, BRD3, BRD8, BRI3BP, BTG1, BTG2, BTG3, BTN2A2, BTN3A1, BTN3A2, BTN3A3, C11orf21, C14orf93, C15orf61, C16orf54, C17orf58, C19orf38, C1orf198, C1orf21, C2orf68, C3, C5AR1, C6orf89, CACYBP, CAD, CALCRL, CAMK2G, CAMSAP2, CAMTA1, CAPN3, CAPRIN2, CARD8, CARD9, CASP2, CASP6, CASP7, CASS4, CAT, CBR1, CBR4, CBX1, CBX7, CBY1, CCDC14, CCDC170, CCDC28A, CCDC34, CCDC6, CCDC85B, CCDC91, CCL1, CCL15, CCL17, CCL2, CCL20, CCL22, CCL3, CCL5, CCL7, CCND2, CCNE1, CCP110, CCPG1, CCR5, CCRL2, CD109, CD207, CD226, CD274, CD276, CD302, CD33, CD40, CD44, CD48, CD58, CD80, CD83, CD86, CD9, CDC23, CDC40, CDC42EP3, CDCA4, CDCA7L, CDIPT, CDK14, CDK16, CDK6, CDKN2B, CDYL, CEBPB, CEBPD, CELF2, CEMIP2, CENPE, CENPP, CENPU, CEP104, CEP120, CEP152, CEP170, CEP44, CEP63, CEP68, CFAP298, CFAP97, CFLAR, CHD2, CHEK2, CHLSN, CHML, CHN2, CHST11, CHST12, CHST14, CHST15, CHST2, CHST7, CITED2, CKAP2, CKB, CKS2, CLCF1, CLCN3, CLDN1, CLEC2B, CLEC4E, CLEC4F, CLEC5A, CLIC4, CLN8, CLSTN1, CNKSR3, CNOT8, CNOT9, CNPY3, CNTLN, COL18A1, COQ8A, CORO1B, COXFA4L3, CPEB2, CPEB4, CPNE3, CPPED1, CRACDL, CREB5, CREBRF, CREM, CRIM1, CRLF2, CRTAP, CRY1, CRYL1, CSF1, CSF2, CSRNP1, CST7, CTDSP2, CTDSPL, CTNNBIP1, CTPS1, CTPS2, CTSC, CTSO, CXCL1, CXCL2, CXCL3, CXCL8, CXCR2, CXCR4, CYB5D1, CYB5D2, CYBRD1, CYP7B1, CYSLTR1, CYTIP, DAGLA, DAPP1, DBP, DCAF12, DCAF7, DCAF8, DCUN1D3, DDB2, DDIT3, DDIT4, DDX21, DDX59, DEK, DENND10, DENND11, DENND1C, DENND3, DENND5A, DEPTOR, DESI1, DGCR6, DGLUCY, DHRS9, DHTKD1, DICER1, DIPK2A, DIS3L, DKK2, DLGAP4, DNAH3, DNAJB4, DNAJB5, DNAJB9, DNASE2, DNMT1, DNPEP, DOT1L, DPEP2, DPH3, DRAM1, DRC9, DSC2, DTNA, DUSP1, DUSP14, DUSP16, DUSP2, DUSP4, DUSP5, DUSP6, DUSP8, DUT, DYNC2LI1, DYRK3, EAF2, EBI3, ECE1, ECI2, EDEM1, EDN1, EED, EFNA1, EGLN3, EGR1, EGR3, EGR4, EHBP1, EHD1, EHMT2, EID3, EIF2AK3, EIF2AK4, EIF4B, EIF4E, EIF4EBP2, EIF4G3, ELAC2, ELAVL4, ELL2, ELOVL7, EML4, ENC1, ENGASE, ENKD1, ENSA, ENTREP1, EPOP, EPS15, ERCC5, EREG, ERRFI1, ESYT2, ETS1, ETS2, ETV3, EVI2B, F13A1, F3, F5, FAABTP, FABP3, FAM107B, FAM111A, FAM117A, FAM117B, FAM217B, FAM50B, FAM78A, FAM8A1, FBXL17, FBXL20, FBXO16, FBXO25, FBXO4, FCAR, FERMT2, FES, FFAR4, FGD3, FGR, FHL2, FIG4, FILIP1L, FJX1, FKBP1A, FKBP1B, FKBP5, FLI1, FLOT2, FLT1, FMNL2, FNDC3A, FNDC3B, FOSL1, FOSL2, FOXC1, FOXQ1, FOXRED2, FRAT2, FRMD4A, FRMD4B, FSCN1, FSD1L, FUBP1, FUCA1, FURIN, FYB1, FYN, FZD2, FZD3, G0S2, GAB1, GAB3, GABPB1, GADD45A, GADD45B, GAL, GALK1, GALK2, GALM, GALNT2, GALNT3, GALT, GAS7, GASK1A, GBP1, GBP2, GBP7, GCC2, GCH1, GCLM, GCNT1, GDE1, GEM, GFOD1, GGA2, GID4, GIMAP1, GIMAP2, GIMAP7, GINS1, GJB2, GK, GLCCI1, GLCE, GLG1, GLIPR2, GLIS3, GLS, GMCL1, GMFB, GNA13, GNG4, GOLPH3L, GPD1L, GPD2, GPR132, GPR137B, GPR155, GPR183, GPR34, GPR35, GPR68, GRAMD1A, GRB10, GREM1, GRHL1, GSDMD, GSDME, GTF2IRD1, GTPBP3, GUCY1B1, HACD2, HACD3, HACD4, HACL1, HADH, HAUS1, HAUS4, HBEGF, HDAC5, HDDC3, HEBP1, HELZ2, HENMT1, HERC2, HERPUD1, HES4, HES6, HEXA, HEXD, HHEX, HINT3, HIP1, HIRIP3, HIVEP1, HIVEP2, HIVEP3, HK2, HLTF, HMGB2, HMGCL, HNMT, HNRNPC, HOMER1, HPF1, HPS5, HRH1, HS3ST3B1, HSD17B11, HSDL2, HSH2D, HSPA5, HSPBAP1, HTRA3, ICAM1, ICMT, ICOSLG, ID2, ID3, IDE, IDH2, IER2, IER5, IFFO1, IFI16, IFI44, IFIH1, IFIT2, IFIT3, IFT20, IFT74, IGIP, IL10, IL12A, IL12B, IL18R1, IL1A, IL1B, IL1R2, IL1RAP, IL1RN, IL23A, IL2RA, IL2RG, IL36G, IL36RN, IL4I1, IL6, IL7R, IMPA2, ING4, INHBA, INPP4A, INPP5D, INSIG1, INSR, INTS10, IPCEF1, IRAG2, IRAK2, IRF1, IRF2BP2, ISG15, ISG20, ITGA6, ITGAX, ITGB8, ITPRIP, ITSN1, IVD, JAK3, JCAD, JDP2, JMY, JUNB, JUP, KANK1, KBTBD11, KBTBD3, KBTBD7, KCNN4, KCTD12, KDM5A, KDM6B, KDM7A, KDSR, KHDRBS3, KIAA0513, KIAA0586, KIAA2013, KIF1B, KIF21A, KIF22, KIF23, KITLG, KIZ, KLF3, KLF4, KLF5, KLHDC2, KLHDC3, KLHL18, KLHL24, KLHL6, KMO, KNOP1, KNTC1, KRT17, KYNU, L3HYPDH, LAMB3, LAMP3, LANCL1, LARP1B, LAYN, LDLRAD3, LDLRAD4, LEPROTL1, LIAS, LILRB4, LMO2, LMO4, LPAR6, LPL, LRP12, LRRC3, LRRC32, LRRC59, LRRC8B, LRRCC1, LRRFIP2, LTA4H, LYL1, LYPLAL1, LYRM1, LYSMD4, LZTFL1, MAF, MAFF, MALT1, MAML3, MAMLD1, MAN1B1, MAN2A2, MANEA, MAP2K3, MAP2K5, MAP2K6, MAP3K14, MAP3K5, MAP4K1, MAP4K4, MAPK13, MAPK6, MAPKAPK2, MARCKSL1, MASTL, MATK, MBLAC2, MBNL2, MBOAT1, MBOAT2, MCEE, MCL1, MCM3, MCM6, MCOLN2, MCOLN3, MCTP1, MED13, MEF2A, MEF2D, MEN1, METRNL, METTL1, MEX3B, MFSD12, MFSD2A, MGAT4A, MGLL, MGME1, MICALL1, MIF4GD, MIMS1, MIMS2, MIPEP, MIS18BP1, MLEC, MMP1, MMP10, MMP12, MMP19, MMP9, MOB3C, MPG, MPPE1, MPST, MRAS, MRE11, MRI1, MRM2, MRPS26, MRPS34, MRTFB, MS4A6A, MSANTD3, MSC, MSH2, MSL3, MSRB1, MTCL1, MTFR2, MTHFD1, MTHFD2, MTHFR, MTHFS, MTMR10, MTMR9, MTURN, MVB12B, MXD1, MXD4, MXI1, MYADM, MYCL, MYL9, MYLK, MYO1B, MYO1E, NAA40, NAA50, NABP1, NAIP, NAMPT, NAPEPLD, NAPRT, NARS2, NASP, NATD1, NCAPD2, NCF4, NCOA7, NCS1, NDEL1, NDFIP2, NDP, NDUFS3, NECTIN2, NEDD4L, NEK1, NEK6, NEMP1, NFAT5, NFATC1, NFATC3, NFE2, NFIA, NFKB1, NFKBIA, NFKBIB, NFKBID, NFKBIZ, NFXL1, NHERF1, NHLRC3, NIF3L1, NINJ1, NIPA1, NIPAL3, NMB, NME8, NMNAT3, NMRAL1, NOA1, NOD1, NOL4L, NOL8, NPAT, NPC1, NPLOC4, NPRL2, NPTX2, NR1D2, NR4A1, NR4A2, NR4A3, NRAS, NREP, NRIP3, NRP2, NSD1, NSL1, NT5DC1, NT5E, NTHL1, NUCKS1, NUDT6, NUDT7, NUMA1, NUP98, NUSAP1, OAS3, OASL, OAZ3, OCEL1, OCSTAMP, OLR1, OMA1, OPRL1, OPTN, ORAI3, ORMDL3, OSBPL1A, OSGEPL1, OSGIN2, OSM, OTUD1, OTUD4, OTUD7B, OTULINL, P2RX4, P2RX7, P2RY14, P2RY8, P3H2, PALD1, PAN2, PANX1, PAQR4, PAQR8, PARN, PARP1, PASK, PCCA, PCDH9, PCID2, PCMTD1, PCMTD2, PCNA, PCNT, PCNX1, PCYOX1, PCYOX1L, PDCD4, PDE4B, PDE4DIP, PDGFA, PDGFB, PDK1, PDK4, PDLIM4, PDLIM5, PEAK1, PECAM1, PELI2, PER3, PEX11B, PEX5, PFKFB3, PGBD2, PHACTR1, PHF14, PHF3, PHLDA1, PHLDA2, PHLDB1, PIGA, PIGZ, PIK3CG, PIK3IP1, PIK3R1, PIM1, PIM3, PINK1, PIP4K2B, PIPOX, PJA1, PLA1A, PLA2G12A, PLAGL1, PLAGL2, PLAT, PLAUR, PLBD1, PLEK, PLEK2, PLGLB2, PLK3, PLPP6, PLXNA1, PMAIP1, PMEPA1, PMS1, PNKD, PNRC1, POC5, POLR3B, POLR3GL, POU2F2, PPARD, PPARG, PPFIBP1, PPIF, PPME1, PPOX, PPP1R15A, PPP1R15B, PPP1R21, PPP2R3A, PPP2R5D, PPP3CC, PRAM1, PRDM1, PRDM2, PREPL, PREX1, PRIM1, PRIMPOL, PRKACB, PRKCH, PRMT2, PRMT6, PROC, PRR11, PSAT1, PSIP1, PSMB8, PSPC1, PSTK, PTGER2, PTGER4, PTGFRN, PTGR3, PTGS1, PTGS2, PTP4A1, PTPN18, PTPN4, PTPRJ, PTX3, PURB, PUS7L, PXDC1, PXK, PXMP4, PYGL, QPRT, RAB11FIP1, RAB32, RAB40B, RAB5A, RAB7B, RAB8B, RABGEF1, RAD50, RALA, RAP1B, RAP2A, RAP2B, RAPH1, RASAL2, RASGEF1B, RASL10A, RASSF5, RBBP8, RBL2, RBM19, RBM43, RBMS1, RBMS2, RCAN1, RCBTB1, RCBTB2, RCOR3, REL, RELB, REPS2, RERE, RETREG1, RETREG2, REV3L, RFC1, RFC5, RFT1, RFTN1, RFXAP, RGCC, RGS1, RGS12, RGS14, RGS18, RGS20, RHBDF2, RHCG, RHOC, RHOF, RHOQ, RIDA, RILPL2, RIMS3, RIPK2, RITA1, RMI2, RNASEH2A, RNASEH2B, RNASEL, RNF125, RNF135, RNF145, RNF19A, RNF24, RNF44, RNMT, RNPC3, RPP25, RPS29, RPS6KA2, RPS6KA3, RPS6KA4, RSAD1, RSAD2, RSPH3, RTL10, RUBCNL, RUNX1, RWDD2B, S100PBP, S1PR2, SAC3D1, SAMD8, SAMD9L, SAP30L, SAR1A, SASH1, SATB1, SAV1, SC5D, SCAI, SCARB1, SCARF1, SCD, SCHIP1, SDC4, SDHAF4, SEC16B, SEC24A, SEC31B, SECTM1, SELENOI, SELENOK, SELPLG, SEMA4B, SEMA7A, SERPINA1, SERPINB2, SERPINB8, SERPINB9, SERPINE1, SERPINE2, SESN1, SESN3, SGMS2, SGPP2, SH3BP5, SH3KBP1, SHCBP1, SIAH2, SIGLEC9, SIGMAR1, SIK1, SIPA1L2, SIRPB2, SIRT3, SKIL, SLC11A2, SLC12A6, SLC12A9, SLC16A10, SLC16A3, SLC16A6, SLC1A3, SLC1A4, SLC22A1, SLC22A16, SLC24A4, SLC25A12, SLC25A13, SLC25A25, SLC25A32, SLC2A1, SLC2A13, SLC2A9, SLC35A1, SLC35E2B, SLC35E4, SLC35F3, SLC37A4, SLC38A2, SLC39A14, SLC39A8, SLC3A2, SLC41A2, SLC43A3, SLC45A4, SLC46A3, SLC49A4, SLC6A6, SLC7A1, SLC7A11, SLC7A5, SLCO2B1, SLCO4A1, SLF1, SLF2, SMAD7, SMARCA2, SMARCC1, SMC1A, SMC2, SMC3, SMC5, SMIM14, SMOX, SNAPC1, SNN, SNX18, SNX29, SNX30, SNX9, SOCS2, SOCS3, SOD2, SORBS1, SORD, SORL1, SOWAHC, SOWAHD, SP100, SP110, SP140L, SPAG5, SPAG9, SPAST, SPHK1, SPHK2, SPIN1, SPINK1, SPOP, SPP1, SPRED2, SPRY2, SPSB3, SPTLC2, SQSTM1, SRC, SRPK2, SRSF12, ST3GAL6, ST7, STARD4, STAT4, STAU2, STK17A, STK38, STK38L, STK4, STN1, STX10, STX11, STX12, SUOX, SVIL, SWAP70, SWSAP1, SYK, SYNJ2, SYNM, SYT17, SZRD1, TAB1, TAC1, TACC3, TACSTD2, TAF5L, TAMALIN, TANGO2, TANK, TARBP1, TATDN3, TBC1D14, TBC1D22A, TBC1D31, TBCK, TBL1X, TBX19, TCF7L2, TCFL5, TDRKH, TEF, TENT4A, TENT5A, TEP1, TEX10, TEX264, TFPI, TGFA, TGFBRAP1, TGIF1, TGM2, THAP11, THAP8, THBD, THBS1, THYN1, TIAM2, TIFAB, TK2, TLE1, TLNRD1, TLR4, TLR5, TLR8, TM4SF1, TM4SF19, TMCO4, TMEM106B, TMEM107, TMEM116, TMEM144, TMEM154, TMEM158, TMEM170A, TMEM170B, TMEM187, TMEM217, TMEM223, TMEM245, TMEM39A, TMEM42, TMEM51, TMEM88, TMEM9, TMPO, TMT1A, TMTC4, TNC, TNF, TNFAIP2, TNFAIP3, TNFAIP6, TNFAIP8, TNFRSF10D, TNFRSF11B, TNFRSF12A, TNFRSF18, TNFRSF4, TNFRSF9, TNFSF10, TNFSF14, TNFSF15, TNFSF18, TNFSF8, TNFSF9, TNIP1, TNIP2, TNPO1, TNRC6B, TNS1, TOMM34, TOP1MT, TOX2, TP53BP2, TP53INP1, TPBG, TPCN1, TPM3, TPRG1L, TRABD, TRAF1, TRAF3, TRAF3IP2, TRAM2, TRAP1, TREM1, TREX1, TRIB1, TRIB2, TRIB3, TRIM14, TRIM16, TRIM22, TRIM69, TRIM8, TRPS1, TRPT1, TRPV1, TSC22D3, TSEN2, TSHZ1, TSKU, TSLP, TSPAN15, TSPAN32, TST, TTBK2, TTC3, TTC7A, TTC8, TTYH2, TTYH3, TUBA4A, TUBB2A, TWSG1, TXNL4B, TXNRD1, UACA, UAP1, UBALD2, UBASH3B, UBE2T, UBL7, UBN2, UGCG, ULK2, UNC119, UPP1, USP1, USP12, USP13, USP30, USP53, UVRAG, UXS1, VANGL1, VCPIP1, VEGFA, VPS26B, VSIR, WARS1, WASF2, WDFY4, WIPF1, WNT5A, WNT5B, WTAP, WWP1, XIAP, XKR3, XPC, XXYLT1, YLPM1, YPEL2, YPEL3, YRDC, YY1, ZBED3, ZBTB10, ZBTB14, ZBTB20, ZBTB4, ZBTB43, ZBTB44, ZC2HC1A, ZC3H11D, ZC3H12A, ZC3H12C, ZC3H6, ZC3H8, ZCCHC24, ZDHHC4, ZFAND2A, ZFAND5, ZFHX3, ZFP36L2, ZFP64, ZFP90, ZFYVE16, ZFYVE26, ZHX2, ZHX3, ZKSCAN4, ZMIZ1, ZMIZ2, ZMYM3, ZNF106, ZNF148, ZNF174, ZNF232, ZNF248, ZNF280D, ZNF331, ZNF354C, ZNF362, ZNF441, ZNF555, ZNF562, ZNF589, ZNF609, ZNF641, ZNF652, ZNF688, ZNF689, ZNF69, ZNF697, ZNF740, ZNF75D, ZNF823, ZWINT
Column: Table_6.XLSX-S4-Supplementary_Table_S6_Significant_expression_changes_calculated_for_the_differentially_expressed_genes_in_dendritic_cells_interacting_with_Aspergillus_fumigatus
Caption: significantly affected during infection as revealed by over-representation analysis of differentially expressed genes (DEGs) (**Supplementary Table S6**)  Click here for additional data file

Paper: PMC6540932
